Gene lists read by software from the paper's tables and supplementary files (Rummagene). Names were converted to human gene symbols, whatever the organism studied; row order is not kept.

Genes (766): EIF1, SAV1, PGGHG, UPP1, TMED2, GPR183, DGKH, BCL2, ALDH3A2, CD83, CEBPA, AMT, CLEC7A, CD47, XRCC6, ATP10D, FERMT3, CXCL1, SIGLEC9, BTN3A2, CASP5, ATP5F1B, FUCA1, CLEC9A, SMAD4, CD207, DPP4, ASB2, CLEC17A, KLHL21, FCGR3A, GMPR, CLEC10A, ABCA1, IL1RN, PDCD6, DNAJC12, PTGS1, OGT, TREML1, FCN1, NPL, ALDH9A1, ILDR1, VCAM1, ADAMTS3, GPT2, GLS2, HNMT, MBP, GZMM, PLA2G4A, C1orf162, ABHD3, DPYD, IL17RC, SLC18A2, TYRO3, CCR7, FABP5, TACSTD2, KIR2DS1, IL17C, TOX4, FCGR3B, P2RY14, EMP1, B3GAT1, ADAM8, CAMTA1, LCK, TAGAP, ENTPD5, RYR1, UBASH3A, GFPT2, YBX2, CD40, PRSS23, CASP3, HEY1, C2CD4A, DUSP2, MNDA, ADAM28, ISM2, PRC1, FZD2, CYBB, RAE1, RPS24, SDCBP, IFITM2, RNASE3, UPK3A, SIRPA, CD4, INKA2, P2RX5, FST, SP100, PDCD1, DUSP6, IKZF1, S100A12, HLA-E, LTC4S, IGFBP5, SLC35B3, AQP9, MS4A1, CDKN3, GDE1, CD59, GASK1B, DARS1, STAP1, GZMK, RNF128, GBP3, BACH2, FOXP3, PELO, GPR27, NDUFB9, ITIH2, RNF125, BZW2, TNFRSF6B, TXNIP, TNFRSF11A, C1orf54, USP9Y, STAT5B, UQCRB, KIR2DS5, BLK, C5AR2, SRA1, CD302, BTNL8, ITGB1, FUT5, GPX1, FBXO30, MAPK7, RPL37A, CALD1, EIF4A1, PROK2, PILRA, LAMP2, CD70, BTN2A2, FUT4, CD69, CCR2, ATIC, KRT86, CCL18, SPP1, TREM1, RBMS3, STAT5A, KIR2DL1, CTSS, C1GALT1C1, CD63, GIPR, BMI1, FCRL4, SLC25A37, GLUD1, FGF2, LIME1, CSF2RA, CDC5L, ICAM2, CD1D, KIR2DL2, APOBEC3A, HLA-DOB, FPR2, F11R, FZR1, GPR18, NCR1, CD3E, CSTA, SELE, PHRF1, IGF1, ENC1, HLA-DQA2, HIVEP2, PTGIR, CAPZA1, COL5A3, CMKLR1, IFI16, MARCO, GNAI1, ANKRD22, CDK5, COX7A2L, DACH1, CBX6, CSF1, CLIC3, MICA, CD8A, IL18BP, BIRC3, CD38, MC5R, GEMIN6, EMP3, ADA2, METRNL, EXOSC9, LRRC42, CCR5, IL17RA, CDHR1, GPR65, ZAP70, CLEC4C, HS2ST1, PTGES2, LGMN, SPCS3, CD19, ULBP1, CCL1, DAXX, FCGR1A, CSRP2, ITGA2B, ENPP1, ITGB4, FCGR2A, CARD8, ITGA4, FCAR, CSTB, FRMD4A, CD7, TMBIM6, CD300LF, FCRL1, GPR137B, SPIB, SLC7A7, CHST12, CXCR4, LSP1, MMP15, KLF5, KRT23, RARA, MAGED1, ITGA9, TNFRSF10C, MMP25, L1CAM, OFD1, CLEC5A, PDCD1LG2, CCL23, RETREG1, KLRC1, FYN, CD84, TIPIN, C1QC, AHSA1, FCRL6, IL4R, CRTC3, CCL3L3, KIR3DL1, MICB, ALOX15, FOSL1, MMD, ATM, TREM2, RPS7, HIGD1A, MRC1, SFXN3, FES, HSD11B1, PDPN, NRP1, NUF2, FURIN, IL3RA, ADGRE1, ERBB3, BCL6, VIM, AHNAK, TNIP2, ACTN4, IL10RB, METTL21A, ACTR3, FSTL1, HDC, TIGIT, ATP6V1B2, ARHGAP10, CA2, ABTB1, PQBP1, S100A4, CLCN5, DAB2, SETD7, IL26, CD37, SIRPG, CD2, CD79B, CD300LB, MDH1, PNPLA6, MPL, PSAT1, DRC2, PHLDA1, PSMC4, HTR2B, RRP12, HOXA1, HVCN1, NAA16, CXCR6, NOL11, CD68, LIPA, ETS1, STAC, AQP3, HDGFL2, LCORL, NME8, KDM4C, TEX264, SH3KBP1, NCF1, FOSB, CPA3, LRRC32, ITGB2, PRDX1, FGF7, S100A9, CTSG, KIR2DL3, CPM, GREM2, RTKN2, DAPK2, RGS1, UBA52, ITK, CXCR1, SOX5, CDC7, CSF2, CSF1R, LILRA5, MMP12, SIGLEC1, ATP5MG, NOTCH3, CRTC2, NIBAN3, CCL21, AIM2, F13A1, TNFSF14, GPRC5C, ADCY9, DUSP14, CD52, PNOC, CD300E, ABCB1, CSNK2A2, CD96, CCL13, DLEU7, HDAC9, CCT6B, GZMH, ACTG1, SYNM, ST3GAL6, RAB38, CD109, CNR2, ANK1, HSPA4, SORL1, MAK, BCL2L1, ALDH1A2, DAPK1, IRAG2, IL12A, THUMPD2, STEAP4, VNN1, SH2D6, RAB27B, DDX17, SCG2, CDA, CCNB1, AKNA, RCSD1, BST1, RNF141, RUNX2, B3GALNT1, ACADM, RETNLB, MLST8, BST2, LGALS1, SIGLEC5, LMNB1, EGR3, HRH1, NEFL, UBD, IL23A, MS4A6A, IDH3A, GM2A, CCL5, PTGS2, EXOC6, MOCOS, KRT80, TNFRSF17, FLT3LG, MYL6B, FADD, EXO1, WIPF1, KLRF1, MSRB1, IGF2, PKM, CD101, RGS16, ASGR1, TOGARAM2, HLA-DMB, AIF1, CHRM3, ALCAM, NFATC2IP, AKT3, FGF18, PARVG, PSAP, MS4A2, EVI5, TNFRSF1A, RPS9, CASQ1, SIGLEC10, ARHGAP15, PORCN, VNN2, ASGR2, P2RY10, MPZL1, BASP1, IL17RE, TSLP, GRIN1, CCL20, TRAF1, CDC25C, DOCK9, MFAP3L, NRP2, PDIA4, BCL11B, ITGAL, TAL1, SLA, PTRH2, CR2, COL4A1, CLEC1A, KIR3DL2, CCL26, NTRK1, HLA-DQA1, ANXA5, FPR1, PTGER2, SELL, CNR1, ESCO2, RALB, FRAT2, SLC6A4, GUSB, ADRM1, LAIR2, TBX21, KANK2, BIRC5, CMA1, CAPG, CCNA1, GABARAP, DCAF12, COL4A4, CCR9, BBS12, AICDA, HAVCR1, LAMP3, ZCRB1, RDX, LILRB5, ITGAM, GATA2, CD3G, DLL4, GZMA, TIMM13, PKD2L2, RNASE2, CFLAR, IGSF6, DEPDC5, MICAL3, TFEC, IVNS1ABP, CCL3L1, CD209, FKBP4, HK3, WNT5B, SMCO4, SIT1, C1QB, NOS2, FN1, FCGR2C, LTK, FABP1, FCRLA, PIK3IP1, ACAP1, KNTC1, CREB3L4, HELLS, CCL14, GNLY, MINPP1, TPK1, THBD, KLHL7, CD53, IARS1, TRADD, TRAF3IP2, RUBCN, LONRF3, CYLD, CFP, TREML4, GPR25, FFAR2, DAZAP2, ACP5, LST1, TRAT1, PLAU, CYTH1, CTBS, TLR9, ATP5F1A, BRIP1, CDH2, SLC15A3, CD22, IL17A, CFHR3, CCNA2, CSF3R, CD27, CRTAM, SIK1, GAB3, NCR2, CD180, SEC14L1, ELMOD3, CREB1, SKAP1, SIGLEC14, C2CD4B, ABAT, CDH3, FCRL2, CTSD, IRF1, XPO6, CD36, CLEC4A, FASLG, CNPY3, TRIB2, STAB1, DAPP1, CXCR2, CD14, AHCYL2, EZH2, DHFR, HAPLN3, GSTA4, MYC, NKG7, FCRL5, CD200, F12, CEACAM3, KIR2DS4, IL5RA, KIRREL3, PDGFRL, OSBPL1A, FCGR2B, DLC1, RAB1A, CAVIN2, DYNLL1, CCDC88A, ARL1, CRYBB1, GLIPR1, STX4, CD48, GSS, CETN3, ADGRE3, NCOA4, LDB3, IL2RB, ARHGAP25, HS3ST1, DDX55, CSE1L, CD33, CHST15, AHCYL1, GRB2, NUCB2, ABCD1, HSPB6, C3AR1, CTSZ, IL34, ZCCHC2, MAN1B1, ADAMTS12, ELMO2, KLRG1, C5orf15, PLEK, GATM, CREB5, SIGLEC7, CNPY4, CD86, ADAM12, HUNK, SNURF, CFL1, CYRIA, KIR2DS2, CD6, SLAMF9, CTPS1, GNG7, IL21R, IL17F, REPS1, RRAGD, SERTAD2, FTL, CENPF, CD72, NCAM1, INPP5F, AMPD2, PDE6C, RAET1E, COL23A1, SAMSN1, GATA3, CD151, PDE4B, FCRL3, B3GALT2, HLA-DPB1, CLIC2, MGAM, MARCKSL1, TLR8, SIGLEC6, DOC2B, KIF11, AXL, ST8SIA4, APOL3, AKR7A3, SIGLEC8, FCER1G, TMPRSS3, DYRK2, CLTB, HAL, TCL1A, LAMC1, HSPA6, NR4A3, CD160, ENG, CYP27B1, ICAM3, DAB1, RHOA, CCL4, ATP6V1A, CEACAM8, GPSM3, PTGDR2, S100A8, ZEB2, EIF3M, CDK5R1, IL32, LRP1, TNFAIP2, IFT80, FCER1A, SELP, CD55, HLA-DPA1, CYP27A1, CD3D, NFKBIA
Column: DataSheet2.xlsx-Table_S3-Table_S3_The_gene_set_of_each_TME_infiltration_cell_type
Caption: Click here for additional data file

Genes (22): ZBTB4, TET2, MBD3, MECP2, MBD2, UHRF1, ZBTB33, TET1, UHRF2, DNMT3B, TDG, MBD1, MGMT, UNG, DMAP1, NSUN2, TET3, ZBTB24, MBD4, NTHL1, SMUG1, ZBTB38
Column: DataSheet2.xlsx-Table_S5-Table_S4_Spearman_correlation_analysis_of_the_24_DNA_methylation_regulators
Caption: Click here for additional data file

Genes (23): UNG, TET3, TET2, DNMT3A, TET1, ZBTB24, MBD4, DNMT1, MBD3, MBD1, MGMT, TDG, MECP2, UHRF2, ZBTB38, SMUG1, NSUN2, DNMT3B, ZBTB33, ZBTB4, MBD2, NTHL1, UHRF1
Column: DataSheet2.xlsx-Table_S5-Unnamed_1
Caption: Click here for additional data file

Genes (240): PSME3, TICRR, CEP85, NDUFB10, CRELD2, PSMC3IP, TMTC3, RRP1B, SAAL1, CCDC138, DNMT1, ILF3, COA7, CHTOP, MKI67, PPP1R8, GEMIN4, PNRC1, RAD54L, ARHGEF39, IREB2, ACACA, MCM5, DCLRE1B, JMJD1C, EXOSC2, MGMT, FOXM1, VCPKMT, DUSP7, RFWD3, TXNL4A, EXOSC9, SCAMP3, FANCA, USE1, SPC25, CEP350, YRDC, CDC45, CDK2, SF3B1, EIF3G, MELK, BCLAF1, SAFB2, SLIRP, GTPBP3, E2F8, ERCC6L, DMAC2, ANP32B, PNP, TUBA1C, DICER1, DEPDC1B, SKA1, CDC6, GTSE1, LARP4, ARMC6, CHEK2, C1orf122, GOLT1B, HJURP, EME1, PRIM2, GMPS, NUP85, PBX1, NCAPD3, ALYREF, CLSPN, G3BP2, ELAVL1, SET, MICB, DCAF1, CCNB1, DNPH1, PNPLA8, STUB1, COMMD5, BCCIP, STIL, CKS2, RBM14, NMRAL1, NUCLEOLIN, WDR74, OGFOD1, CARNMT1, TELO2, EXOSC5, PPCDC, CENPH, ZNF224, B3GAT3, GPX4, TMOD3, CENPM, ODC1, RACGAP1, CSTF2, DHFR, SHCBP1, FXN, TIPIN, TUBA1B, KIF20A, LSM12, UHRF1, POP5, LMNB1, COQ3, METTL26, FAM216A, RAN, NAF1, MRPL55, MND1, RAD51, ZWINT, CYB5R5, STT3A, MCM10, NEIL3, ALDH4A1, AKAP8, CDC25A, CNOT10, TEX264, BUB3, CCDC167, FANCD2, LIN54, ETFB, CENPA, BUD13, TRNT1, CCDC85C, FANCI, CDCA5, CDCA8, OIP5, EXO1, DOT1L, DNM1L, PAICS, PRMT5, HSPA9, BCL2L2-PABPN1, SOCS4, H2AZ1, ATP2B1, NHP2, SLBP, MIIP, NPRL3, RUMY1, RPP21, SCARB2, PNN, HNRNPL, POLE3, GCN1, ZNF638, MCM6, TFDP1, NCAPH, FAR1, MTFR2, ENO1, SPAG5, COQ7, INCENP, ODF2, CLCN7, MTFMT, RELCH, KNSTRN, CNGA1, CNOT9, TRIP13, TCF19, DTL, CCNA2, MECR, PSMD9, CHAF1A, TMEM260, PASK, HAUS8, SLC35B1, MCM4, C1QBP, CASP2, LMNB2, MOCOS, LIN7C, NUP62, MCM3, EXOSC3, RRM2, PCNA, FEN1, C1orf174, AUNIP, SNRPF, UNG, WDR76, KIF18B, GINS3, SECISBP2L, CENPN, MAD2L1, KIF4A, KLC2, NOLC1, RFC4, NSD2, DDX41, QSOX2, PRC1, PDIA4, ORC1, SHQ1, CDC23, ORC6, RASEF, CDCA4, RPS6KB1, NUP98, BUB1B, PRIM1, PPTC7, NTHL1, TACC3, TIMELESS, MIS18A
Column: DataSheet2.xlsx-Table_S9-Table_S8_Prognostic_analysis_of_249_DEGs_among_three_DNA_methylation_modification_patterns_via_univariate_Cox_regression_model
Caption: Click here for additional data file

Paper: PMC9582351
